Paper: PMC5940770 (part 15 of 49)
Gene lists read by software from the paper's tables and supplementary files (Rummagene). Names were converted to human gene symbols, whatever the organism studied; row order is not kept.

Column: 41598_2018_25357_MOESM4_ESM.xlsx-Pathway_database-Unnamed_45
Caption: we queried the induced DE genes in the MSigDB database32. Nine of the top 1**5**  Supplementary table 5
Genes (768): GPR119 LAMC1 STT3A CCR6 IRAK1 EIF2S2 UBE2G1 PXN VAMP2 CXXC5 H3-3A CDKN2C RAB11FIP2 NOCT CLASP2 CYP4A11 MAPT P4HA2 MT-ND1 DGKI MX2 PATJ DGKE EEA1 HIPK3 IFNAR1 EIF2B5 MARCKSL1 MAPK10 NCBP2 ANGPTL4 GALR1 BRIP1 ELP3 LIG1 GGCX CDC45 OR10H5 CUL3 IDO1 GPR3 ISG15 HPD DEFB136 UXS1 H4C1 COX7A1 F11R WAS VCP THY1 TAOK2 SEC61B GALNT4 ITGB2 CHD4 TAS2R45 MT-ATP8 GET3 XPC GNG2 PIK3R1 P2RX1 TXN SERPINF1 PCYT1A CDKN1A PSMC1 KCNC3 GRAP2 LCK CLCNKB PAPOLA DHPS FGFR4 CPQ SPRR2B MAP3K10 ATP4B TIMM17A SOCS2 CAP2 CHST5 CYP51A1 CCR1 TUBGCP5 PCCB MAD2L1 UBE2D3 DMXL2 LSM7 IL9 ASB2 PSMD5 EBI3 F2RL2 ERCC1 CD3E GLP1R HSP90AB1 MLST8 DARS1 FGFR1 PSMB10 H4C5 CTNNB1 PCGF5 VIP SMARCA5 NPAS2 PSME2 FOXO3 CDH13 CD248 NFKBIL1 PAIP1 CD9 ALOX5 HSF2BP HTRA2 MCHR1 SDHC CBX1 NF2 RPL13A CHRNA5 STAT5B PSMD11 CCR9 SLC16A8 SERINC5 CXCL2 PIK3CB PSMC5 CDC25B S1PR4 HIF1A ARID5A CD81 LAMB2 TNIK UBR3 HMGA1 MAPK13 TBC1D8B NDST2 SNUPN BAAT PIK3CD CUX1 CHST13 UGT2B28 PABPC1 SRXN1 VIPR1 PRKACG TOMM34 ROBO2 SLC7A3 SACM1L SMG6 CSPG5 MXI1 NLGN1 PPAT TRNT1 NUP107 NUP85 TNFSF14 COG3 BMP7 H3C7 RPS25 CCL26 RASSF1 GPHRA CDC42BPG PPP1R15A PEMT CKB ATM BAK1 CIAO1 CDKN2B PSENEN MAP3K5 ACR CHI3L1 CALCR FABP5 AKR1C4 AURKC MSC JAG2 CCND1 EIF3F ADRB3 RGS1 NPC1L1 BCL10 PLXNC1 GNB1 NUDT21 JMY H2AC19 NAA38 GEMIN5 NFKB2 CXCL8 PRKN ADAP2 H2BC26 NCK1 PSMD7 CCL28 IRAK4 MBNL1 KCNJ4 IFNA1 NSD3 EFEMP2 HTR3A DMBT1 TAF1 CDC42 GNG10 LDLR FGFR3 PSMD1 COG2 VEGFA B3GNT5 TP53 H2AZ1 COX11 PLA2G2E NDUFB1 IL5 KHSRP CEP250 NLRC5 ECH1 SLC22A7 F8 ME2 CCR7 SLC7A9 SRSF3 SRCAP RHOT2 CLCA4 MAL ANG SHB PRKACA MAD2L2 H2BC17 IGF1 COMP SUPV3L1 PRSS2 SMUG1 PIK3CG CTNNA1 EXOSC5 RPL19 SLC7A8 PSMD12 KCNJ12 ALG6 GJB2 RBPJ SMAD2 CCL5 TIAM1 CRTAP KCNK7 DDAH1 PLCD1 POLR3F PLPP1 CDA GSTO1 LGALS9 ERCC6 NCSTN ELK4 CNTROB H3C8 PPM1D SNRPF NSD1 OXTR CHRNA9 PSME1 RGS4 MED25 PMAIP1 H3C3 RTRAF TNF IFNG PMS2 LDHC CENPI TMED10 CCNT1 DR1 CDC42BPB CD4 ATP4A RPA3 KCNJ1 LYAR RTN4 KIF18A CCL27 PTPRN HERC3 RAF1 PGLYRP2 OR14C36 ERP44 DEDD DHCR24 UBE2V2 PLA2G2C ENTPD4 PSMD9 CCS BCL2L10 ADI1 SLC9A5 HNF4A CAMKK1 APBA2 PRKACB IRAG1 PTPN4 SLC12A4 CASP4 NELFCD POLD2 KCNN4 ATXN3 L3MBTL4 SIRT4 ADAM12 TPP1 APOA5 PSEN1 BID SOCS1 NRAS SYN3 CDKN3 SHC1 ATG9B GTF2H2 CLPX MAPK1 MAN1C1 CHRFAM7A RPL41 DAPK3 SFTPD BCL2L11 ARPP19 SMURF1 ARHGEF3 H3C12 CLCF1 ATP6V0C CCR3 TESC HEXIM2 ADCY3 RP9 CACNA1G PPT1 PIK3R2 GNA15 CDK11A BTG4 KIDINS220 GLI2 ATP8A2 DNAJC4 BCL6 TOR1A NCAM1 CD27 MAPK8 TGFBR3 ATP7B F2 PLAT DAPK1 MED13L MED6 INPP5D IVNS1ABP KIR2DS1 EPS15L1 KCNC1 DNAJC1 PMPCA RPS18 BFAR PSMB3 DEGS1 CHRND CUL5 PRKAR1A DYNLL1 CDH1 FBP2 EPB41 CCR5 DYRK1A CLDN5 PRKCD CEL ORC6 PSMD4 ME1 CDK7 HES1 PSMD8 STRADA SYCE1 CLN6 IFNGR2 FZD8 IL10 ARHGAP27 DRD5 PDE3B PPP2R1A ATG7 FST B3GALT2 CHPT1 BMP2 IRF2 MUC21 CLDN14 PLD1 DIAPH1 PPIH PREX2 FOXP3 PPIA INS MAML2 FIS1 RNF144B SSTR3 CLTC CDK10 ARHGEF11 SMARCA1 L2HGDH DGKD INHBA CHMP1A PTPRC DYNLL2 NTRK1 HDAC5 CALML6 IRAK3 PSMA3 PGLS BACE2 DSE SLC34A3 CCL20 NFKBIB TRPC3 URI1 CSNK1A1 EIF2AK1 NR6A1 FBL NANP PTPRF DUSP6 CEBPG RFC5 SRSF7 GTF2E2 SLC30A5 GMPR2 STK4 RPL18 RABEPK CYP3A5 FOXF2 NBN CXCL11 TRAT1 PARN ATP6V1F CPA3 PNLIPRP2 EIF2B4 KALRN PROS1 DEK MDFIC SGCA CHRM2 USP33 TCEA1 MMP16 HRAS NDUFS4 USO1 DDB1 CALCA COL2A1 CRK CD2AP RSAD2 PLA2G2A PSMD6 NRXN1 RUNX1 FGD5 PIK3R5 CDK6 GBP4 HPS4 CXCL12 NUP62 CRKL HPCAL1 CXCR1 GEMIN7 WNT3 DKC1 UBE2N SAR1B ITGA2 MAP4K1 SLC2A9 PLK1 TGM3 GABRB2 PTPN7 CCL17 MAPK8IP1 FBXO5 ADORA3 PSMA5 FDXR CARM1 SHH HSP90B1 DNM2 RPS6KA2 NME2 IGF1R B4GALT4 NLRP12 MSTN KRT31 CACNA2D1 EREG H4C9 ZAP70 GAPDHS H4C15 ZMYM2 BCL3 CCL18 ISCU NEFM SRC CHIT1 TTK MTOR COPE HVCN1 CUZD1 POLA1 PCM1 CEBPB ARHGEF9 CRIM1 NOD2 MALT1 KCND2 LMAN2L SNAP23 TUBB1 PSMC2 IMPA1 EFHC1 PLCB3 ZNF473 CLDN7 TFPI MYO16 CORIN BCL2L1 JUN PSMC6 KAT2A PGD APOBEC3G UBE2M EIF1 CCNG1 EIF2AK3 IDH1 SIK2 RDH8 ITGA8 EPB41L4B CD46 CPSF6 TNFRSF13B UGT2A3 NEK2 RPL7 KRAS PRKCQ NLRC4 AGTR1 FOXF1 TNFRSF1A DRAP1 ALX1 SULT1A3 NF1 HUWE1 DSC3 OTX2 FZD1 ANAPC10 KIF22 BMP6 CUL1 TGFB2 GALNT6 LAMB1 CASP7 ROR2 MEF2A B4GALT6 GHRL ATF6 POT1 CALU OSBP SIK1 PIK3C3 PSME4 HNRNPK MDGA2 CDK1 RNASE7 MT-ND5 CD38 CHST15 CAV1 AVPR1A LYN POLR2D POLR2A RAC1 CTDP1 CHD1 CCKBR MRPL23 DRD2 ANP32A SDC1 SLC25A16 TLR4 BAG1 CCR8 CDKN1B SGMS2 KRT32 LTA4H BNIPL CDC37 RFC1 CD69 AQP1 COL9A3 PTBP1 HADHB EIF3H SF1 PTP4A3 ARHGEF18 NEU4 CHRNB2 TONSL SNRPN FYB1 CLDN8 SAT1 MED16 MICB LAT2 ELF2 KIF11 GSDME CYP2S1 AGRN PIDD1 KCNG2 RXRA TSC2 MTCH1 KCNIP2 PSMC4 TPM2 TLE3 TIMELESS MID1 FBXO17 GGT1 TUBA8 APPL1 CUBN RAB5A IL1RAPL2 GABRG2 MBOAT1 TAP2 GBA2 HAUS2 MVK GP1BB GALNT1 UGT1A7 TIMM17B PPARGC1A USP21 SYVN1 MAP2K2 NSL1 TGFA NFKBIA PIGU SLIT2 CBL KCNJ3 GRM4 F9 PXMP4 PNLIPRP1 MYCN FGF6 HLA-G BRS3 SLC25A10 ITGAV GNAS XBP1 CITED1 PSMB4

Column: 41598_2018_25357_MOESM4_ESM.xlsx-Pathway_database-Unnamed_46
Caption: we queried the induced DE genes in the MSigDB database32. Nine of the top 1**5**  Supplementary table 5
Genes (739): CIDEA CSNK1D G6PC1 DGKZ MMP17 CRK CPA1 IRF7 SF3A1 B4GALT7 PNLIPRP2 CUZD1 CASP8 SDC2 CDC42 WNT3A CD55 CDC37 JUP CDA PPP2R1B KLHL20 RPL7A EIF1B DOHH LAMB3 CASP6 TAF1 CDKN2A TAOK3 MAPK14 NME4 CNGA3 RPAIN USP7 MAML3 BCL3 JARID2 SLC17A5 CD47 ATP4B ISG20 UGT2B4 DAPK2 CTTN CDK1 ADRM1 PSMD9 USP29 IL6 ECHS1 LHB NUP88 PRKCA DDB2 RARA IDH2 NCK2 CXCR2 KIR2DS2 GEMIN8 IGF2 PRMT8 BARD1 ATP2C1 CITED2 RFC3 TIMM22 PRKACB LARGE1 TENT4A NRIP1 CLPX GALR2 CCL7 EIF3G HSPA2 BPTF HTR3B BAAT SCARB1 IRAK4 ADRA1A KMO TAS2R46 BAX MBOAT2 COX15 BCL2 MDM2 ST6GALNAC6 DGKD CCR9 BTN1A1 ZNF146 B2M PSMB4 CHST15 FIS1 HSP90AA1 CD28 RPL14 ITGA2B IFNGR1 BCL2L10 CD52 NDP ERBIN BUB1 PSMA4 KCNJ15 ANKFY1 PITRM1 IFNK SLC12A5 SSTR1 CBFB ELP4 CRTAP F9 B3GALNT1 FOXP3 ARID1A NIN VAMP4 GCK SMAD5 XAB2 ACTA1 PRPS1 TGM3 COX7A2 OR14J1 RTN1 SRSF4 KARS1 RAC1 CLDN6 ICMT CCL20 GLP2R UBE3C DRD5 IRF4 SNAPIN LAMC1 EPB42 ARHGAP29 CCNG2 MCAT NRXN3 CCR2 SUMO1 APOE TIAM2 EXT1 B3GALT4 ARID5B KCNJ1 RPA1 NDUFS7 DCT PRKAR1B PTPRJ RNASE8 SLC7A9 COX7A1 SCAF11 UBE2G2 CEP57 AGRP FOXJ1 CLIP2 CXCL3 H3C4 PLA2G2F SELENOS DIAPH2 PCF11 CLDN8 NCF1 PBRM1 CYCS MAPK11 PARD3 SGCB DBH LRIT1 GABRR1 MAP3K7 PSEN2 FURIN SYNRG CAMKK2 DMBX1 SERINC1 H2BW2 MED14 GGT5 TAF10 AP1G1 ARHGEF2 BCLAF1 PIK3CG TGFBRAP1 DAXX PPP1R10 MAFB DEFB4A PCYT1B BRAF DMXL2 RPL18A CKM SLC25A32 CADM1 XPC CCR7 TSC1 GEMIN2 TSG101 PLCD3 EIF4A1 TMX1 SOCS3 BCS1L ADORA1 LYN CYP3A7 ITGB1 MED21 PSMD8 F2R OR10J1 EIF3I ATP6V0E1 TUBB2A CABLES1 DDX17 PLCB4 PSME1 IDO1 KIF15 FXN DMAP1 RAB14 F2RL3 CUL5 GBP5 GNG3 SIRT2 GHSR CCND2 PGS1 EXOC5 PTCH1 TLE4 HERC4 KAT2B SKAP1 PLS1 PSMF1 CAMK2A SIRT5 TACR1 TLR6 CES2 PDPK1 PIK3R1 KATNA1 PSMD5 SLC9A6 GALNT2 GABARAP COL3A1 DDI2 ADGRL4 CCR4 PSMD7 TNFSF12 HNRNPL MRGPRX2 CENPE GRP SMG1 P4HA3 PRKCQ CHRNB1 WDFY1 FIBP GUCY1A2 SPON2 ANGPTL3 CD24 RGS11 KLF7 DERL1 STK25 BCL6 BCL2L11 PCK1 MXD1 NBN EPB41L2 TUBGCP6 CCL3 P4HB BAG4 IGF1 PTPN5 RXRA NDUFB10 PTPRN2 SOCS5 FBXO2 RTN4RL1 SNW1 CDC6 UBE4B MCTP1 ASB3 NCAN CCL21 COLGALT1 PCNP PRKACG NLRP1 SHH CHST2 CLTCL1 TFB2M BMP4 SLC22A8 TPP1 H4C2 SOS1 IFNA10 PSMC2 GRM4 CACNA1H ADCY7 CHRNE HIPK2 CD36 RABGAP1 CLDN9 PSMC5 IGF1R EGFR GABRG3 MCF2 MICAL1 MTOR CASR MAPK3 CALCA PIK3CD GNAQ APLP1 GLIS2 HDAC6 SP1 TXNIP RELA CLCN1 NAGPA PSMD12 GTF2F1 PCM1 NNT H4C11 ERRFI1 UAP1 PSME2 H3-4 CDKN1B MAD2L2 NFKBIE COG7 BNIP3 KCNG3 NDC80 MYO6 CUL2 MID1IP1 LAX1 TXNL4A KCNC3 SLC7A5 UGT2B10 MT-ND6 LDHA ATP6V0C PSME3 SPACA3 EIF2AK3 AQP10 H4C6 SMURF2 SYNJ1 PSMD6 ARL1 PIGV ENPP7 FAP KCNJ10 NF2 COTL1 MED26 CAP1 PDGFRA IFNAR2 MEF2C NT5C H3C1 ADAM17 WEE1 STAT6 ERC1 THBD TSSK4 TPR DST CYP7A1 STT3B TPD52L1 ENO1 PSMB2 RXRB HPCAL4 GNAI1 H2BC26 ERCC4 FOXO1 CDH24 THY1 SLC30A1 TPM3 CDK2AP1 SNRPG ETV7 SSTR4 DEGS2 H4C1 DGKK DDAH2 RRM1 AVIL NELFA IRAK2 KCNC4 CXXC5 NOS2 RNGTT NF1 NOD1 CHAT FGFR2 SNAPC5 SIK3 KCNQ1 NDST3 HSPA5 HVCN1 GATM EIF2B5 ITGA9 IFI6 CDH1 PAIP2 AOC2 STAM CNOT7 POLD3 BID TLN1 PPP1R9B SUCLA2 NOTCH2 TERF1 GNG11 CCL19 GP5 CHST11 UGT1A8 FGFR3 GEMIN6 RYK MUC3B PCNA MYH9 UBR5 HCCS ERCC8 NECAB3 CBX5 MED7 PLPP1 MMP1 CPB1 ADRA2C MAPK8IP2 IL2 RBPJL MAN2A1 CHRNA1 TLR8 LCP2 WHRN POLR3G RPS26 KRT32 EXOSC6 FECH PSMD10 SLC36A1 LMAN1 KLHDC3 INPP5K DMBT1 NLRP12 GLO1 SIAH1 ATXN7 EDN1 SCP2 APPBP2 PLG NET1 MRPL40 CDK13 GBA3 CDK11A EPRS1 DYNLL2 FGFR4 PRKD3 MT-CO1 CRKL PSMB5 TNFRSF13C CCR8 RETSAT CXCR4 GJD3 NMUR1 HACD1 CIRSR KRAS GRB2 UBE2V2 CHEK1 CHI3L2 PIK3CA PSMA6 DAPK1 NLRX1 TRPC3 WRNIP1 KCNJ4 CARTPT TIMP1 NUP62 AURKA ITGB3 SMARCAL1 CCL1 PSMD1 CNR1 FZD10 PTPA FZD9 CHST6 COPG2 CHRNB3 H3C10 DDX11 POLA2 BBOX1 SMARCE1 KCNJ5 TBR1 PLXND1 RASSF5 DTNBP1 CCR6 NFKBIA PPIH CLN6 RAB3GAP1 FGF7 PDE10A ALG8 GRK5 BIRC5 PCNT CD4 NFKBIB MAPK9 CDC16 CHUK TPX2 CELF3 NUDC CBLC COX10 TNFRSF1B CD5L CD63 NDUFA1 PPOX YIF1A PNPLA3 FEN1 ASNS MT2A SULT1A4 MAP3K6 PIK3R2 E2F1 NDUFA13 HMGA1 NHERF4 PMAIP1 MAP3K3 DDX25 ATOX1 CDC42BPG RASSF9 UBE2E1 ATF7IP HOXA1 MMP9 PHKA2 LIPA DUSP7 MAGOH RPL5 DYRK2 PLA2G2D PRKAA1 PTPN9 FOXF2 HNF1A HSPBP1 SYCE2 MNDA FH TIMM17B CDKN2C CDH15 SLC25A12 ICAM1 PLK4 PABPN1 H2AC20 PSMC6 CACNB1 CFHR1 BUD31 PSEN1 ST8SIA2 DUOX2 FGD6 CHD2 KCNMB1 SUB1 H3C8 CDKN2D GALNT5 AVPR1B POLR2E DNMT3L TFRC RTN4 ATG4A CDK11B GSTO2 POLR2B PATL1 KRT34 AMFR ELF4 TNPO1 CIB1 MAP2K3 AGTR2 CALCB GATAD2A SCG2 KCNA1 BIK APPL2 MEF2A PIK3R3 GNB2 PLA2G2C ATP8B1 ME3 SLC31A1 MAP4K2 MAP3K11 CDC25C CYP2U1 BCR PDLIM5 HES5 CHP2 TPP2 DRAP1 MAPK1 KIF20A TP53 NR0B1 RNF217 PTEN KAT5 GALNT7 PF4 CXCL12 PSMC3 CEBPG TUBAL3 MYO10 DAD1 LIG3 IRF3 CCL4 AKR1D1 KRT2 CHRNA6 ANAPC11 ANKH RPS6KA3 CTNNB1 NFX1 NUP133 PSMD13 GMPS

Column: 41598_2018_25357_MOESM4_ESM.xlsx-Pathway_database-Unnamed_47
Caption: we queried the induced DE genes in the MSigDB database32. Nine of the top 1**5**  Supplementary table 5
Genes (729): ZFYVE1 MAPK12 HLA-DMA FLNA CDC7 SERPINF1 MAP3K13 SYNJ2 SNRNP200 RTN4RL2 THY1 AQP4 PRKAR1A CDKN2B KCNG4 MAPKAP1 GEMIN7 APOA5 TNFRSF17 GFUS MALT1 CACNB2 KCNMB2 H4C16 NTF4 COLQ IRAG2 CDSN TNFSF12 BBC3 EIF2AK1 PTPN6 ANKRD27 PIK3R1 PSMB6 PDF KHDRBS1 IDH3A CCDC88A UBA52 NCKIPSD NDUFB2 NPM2 CDK2 CTNS RAC2 PSMA5 DECR1 UGT1A9 TAF1L COX18 SGMS1 MIOX RTN4RL1 IGF1R CCR3 BNIP3L MRPL41 IFI27 CD164 NCK1 COL17A1 UBR3 LIG4 RFNG FTH1 COX11 KCNJ10 BMPR1B RRM2 KCNJ16 KRAS MMRN1 TRA H4C12 GNG4 COX7A2L CPB2 SLA2 CCL3L1 PROC NFAM1 TAF2 GALNT6 NT5C2 KCND3 CNTRL LDHB H3C11 PHB1 TNFRSF25 CLCN3 ARID1A PRODH MAP2K4 SOAT1 KCNA10 CITED2 ITPR2 NF2 ATP5IF1 TRIP6 HDAC7 CALM1 RPL19 SLC12A6 PPP2R3B NSD1 MAPK3 CADPS CHST12 FAF1 LIPC PHKB FFAR1 H4C2 DDX17 HRC PIGY CFL1 UGT2B7 KPNB1 PAK1 EIF4A3 TOB1 ATG4B DDAH1 IL4 DHX38 PSMB3 GTF2F2 SDHA LATS1 BCAT1 BUB1B RANBP9 XRCC3 RB1 RPL15 H4C8 VCPIP1 ITGAV KCNJ11 CACNA1S CDK1 CAMK2B GCLC MAL HOXC10 SPRR2D SF3A2 FLT3 CHRNB2 CNGB1 ORMDL1 RALBP1 CENPF PTPA PSMC4 IKBKB SGCD DGKE EPB41 SLC25A11 PCYT2 JAK1 CXCR3 FOXP3 PSMD1 RGS12 MAMLD1 CBY1 PTPRB PLCD4 ASB4 OPA1 SLIT2 TERF1 ATXN7 CHST3 CAV3 RPA2 IFNA13 TRIO ACTB PSMC6 TEK CCR8 USE1 MAST2 CCNH PAIP2B ELMO1 SMARCC1 PTPRC CELSR1 PARK7 MED8 NUP98 GNG12 CYP2W1 SHC1 SLIT1 COPA DSCAML1 GPX1 CAPZA1 MLF1 HCLS1 CLEC4M GATA4 NOL8 NFKBIB TERF2IP PRKCB H2BC21 DDO CCNK ANAPC2 HSD3B1 SOCS4 COX10 CDK9 IKBIP TRNT1 TAOK3 KIF23 MAP3K20 UXT ANLN MMP2 CASP8AP2 SDC3 EREG KCNQ2 UBE2N ARL2 GNPDA1 IRF8 DHRS3 NR4A1 CHRNB4 PIK3CB ADGRE1 IFT81 TAS2R5 SOD1 MCTP2 PMPCA GINS1 AVPR2 PTPRO GNAI1 PI4K2A MBOAT7 FCMR DGAT1 FGFR3 GNB3 DDIT3 PARD6B MYO9B KAT6A SLC25A17 HNRNPM PSMD6 GUCY1A2 POLD1 EXT2 MAP3K7 EXOSC7 HUWE1 SULT1B1 GLE1 CDKN2D ADRB2 SLC1A2 DAPK3 DEFB103A NOD2 SLC9A7 CRK HEY1 IFNB1 MAGOHB ANXA1 AQP2 GALNT3 BET1 CDH2 MXD4 HNF1A VWC2 H2BW1 NCAM1 IRAK3 DIAPH3 DEDD TSC2 ST8SIA1 CDH13 INS CHRM1 GMDS PSMD10 TPP2 CDH1 CTRB1 CCL11 ALK CCR9 MAGED1 CSNK1E ELK1 L3MBTL4 PLA2G2D PTK2 EP300 SNUPN NR0B2 NTNG1 FURIN NOD1 CXCL5 EDN2 SLC10A1 PSMD11 ARHGAP4 DGKD MYD88 PPP1CA SF1 INSR TNFSF13 FSHB PNPLA8 ASNS MEF2B TGOLN2 GRM2 BCL2L2 TSC1 EIF2AK4 WNT4 REV1 CDKN1C TERF2 PPT1 UPB1 GABRR1 BACE2 CHRNA7 FZD2 CPEB1 SLC2A1 NUDT1 GFPT1 CELSR3 SERPINE1 EVPL PSME2 CUL4A GDE1 PLEKHG5 BCOR TUBB CDC6 DMC1 NDST4 EIF2AK3 NCAPH NUF2 MYC DBR1 F2RL1 ESPN RASGRF1 POLR2A MAPK7 PPP2R1A BUD31 NCR1 PLA2G3 PPL ADRA1B RNMT MTOR EIF3H ITGB4 MED15 PTTG1IP H4C3 AFDN CSF3 PTH TXNL4A RFC4 SSTR2 UBL4A SREBF1 ITGAL PCK2 DRG1 OPRM1 RELA GP9 DDX21 SLC36A2 RPE65 TXNRD2 AOC3 POLD4 FARP1 CCL2 CDA BCL10 ECI2 CIT ZBTB17 CADM3 NUP153 ATG7 CCL3L3 EPB41L3 RAB7A CYP46A1 PSMD9 NET1 PPP3CA DEFB4B TDG TPX2 SLC31A2 MAD1L1 CCL22 NFKBIA RPL8 AVPR1A EIF2A TUSC3 SNX2 NDC1 H3C6 ADORA2A BIK DOLK GSTP1 KRT5 CCR7 UGT2B11 PAPOLA PSMA7 PLA2G2E SSTR5 SRSF5 MDGA1 MPHOSPH6 BCL6 DNAJC1 CCND3 CCL5 HYOU1 TSPYL2 POLR2J NDUFA13 ADCY9 FOXO1 OSMR PSMC3 PTPRM KIF22 LAYN PSMD7 LAMB4 COX7A2 MUC4 KCNJ5 NLRC4 CD81 CCL21 CLASP1 MIF ECPAS UGT2A1 PIK3C3 CITED1 CASP9 DOCK1 CIRSR PYCARD RAD17 NRAS FBLN1 PALS1 BCL2A1 GNAI2 ITGB3 DLK1 FPGT NUP93 TPD52L1 CD40 GCM1 TIMM44 DDX18 NMUR2 EPAS1 CKMT1A LMO4 SPACA3 H3-4 FGA CDC20 LMAN2L GUCY1A1 MANEA NDUFA1 GMEB1 CHIT1 BAD SDC1 UGP2 RNF32 GAR1 SPI1 ADGRB1 PLK1 KCNC4 RBX1 NR1H3 NIFK APTX KIR3DL1 CDK11B EIF3J QSOX1 H3C10 TPM4 RAF1 ANAPC10 FABP1 TRIM23 PRKAA2 BIRC3 USP4 IFNW1 ATP6V0C FGF8 TIMM23 P3H4 CSF1R KRT34 UBE3A SP1 APPL1 NUFIP1 ITLN1 CTNND1 ITGA3 ALAS1 CD80 CCR5 CCL8 TARBP2 C3AR1 ATP6V0E1 CHRFAM7A FLOT2 EXO1 IL9 CDHR5 COG2 TMPRSS6 PRKAR2A GLMN NT5C KARS1 PRKACG MAPKAPK2 CHD3 DMRT1 PDE11A AVEN UBB FBXO27 UBE2H DST CPA3 DAPK2 RNASEH1 H3C2 CXCL13 PSMD8 CD40LG DGKQ B3GALT5 TIMM21 DMTN PSMD13 CALR SMURF1 PDZK1 UHRF2 RIPK2 CLDN9 TAF11 PLPP3 DDOST PDGFRB PIK3CG CYFIP1 HNF1B CIB1 CUL7 COP1 MAP2K1 PSME4 IPO5 RPS6KA5 AGER PFKFB1 PNPLA3 NUDT12 PPM1D TNIK TIMM23B E2F3 CHRNA2 MSLN ATF4 GABRR2 TMSB4Y CD59 POLR2C PSMD14 CDKL5 SKAP2 LOXL2 CYP7B1 FXN CDKN3 MED27 CLDN7 FOXO3 SLC25A13 FOXH1 IRF5 CLOCK PSME1 GCNT1 CDC42 CDC26 GBP6 ADAM2 GEMIN4 NCF1 TUBB2B GGA1 PROK2 NPM1 COL4A1 ATR NLRP3 DMXL2 CLCN2 PPP2CA FADD ARID4A OTUD5 GTPBP2 TPD52 NDUFS3 GLDC CNR2 GALR3 GRSF1 FRZB ECE2 MAPK8IP3 TRAPPC4 PIK3R3 POLR3GL IFNGR2 MED23 CRKL LCK KCNJ6 CDC42BPB RPS27A SLC30A2 OR14K1 BCO2 UNC119 RPL21 GHRL URI1 SNU13 EGFR RPL6 RXRG LCAT ANKRD7 NDUFS8 B3GALT2 COLGALT2 BCL2L11 ATP6V1B2 AP1M2 CAND1 TONSL CNOT9 COPZ1 HVCN1 BRCA1 PTAFR CEP290 AGT PSMB5 ARHGEF25 RTN4 DMPK TRAF2 PTPN1 SLC7A6 PICK1 SNRK JRKL CHRNG PKMYT1

Column: 41598_2018_25357_MOESM4_ESM.xlsx-Pathway_database-Unnamed_48
Caption: we queried the induced DE genes in the MSigDB database32. Nine of the top 1**5**  Supplementary table 5
Genes (727): AZU1 F2RL2 MAGT1 BCLAF1 PIK3AP1 CSNK1G2 MAP3K9 PPP2CA TIMM50 MAP2K2 MAP4K1 PEMT IGFBP1 CARD8 TP53BP2 ZFYVE9 ARHGEF3 CORO1C CHRNA3 CD1D PRMT8 PIK3CA ZW10 CALM2 TPD52L1 PSMD10 DUSP1 MIA3 MCFD2 KCNK1 INSL3 KCNH1 NAA38 NRAS DMBX1 ADGRE2 NCF2 MALT1 PSMD14 ATP2C1 RPA3 H3C12 ERN1 LIG4 ATR IMPA1 CD24 ORC2 GLI3 RGS14 CCNO DMC1 GCNT3 BRD7 NDUFA10 CD2 NSL1 DDX18 P3H2 CREB5 PAX2 NOL8 H3Y2 PIK3CD ATF7IP CCR4 GNG5 GGA2 SRGN PIK3R5 CXCL6 ANP32A IKBKG FAS WNT5A ESPN MAP2K1 EXOSC8 FBLN2 GNAI2 PAPOLB CDT1 RPA1 TBX1 SLCO1B1 RTN4RL2 BAIAP2 EGF DDX25 CFL1 GAA SF3A3 MAP3K20 TLR7 CHST13 CCL4 EEA1 HNRNPA0 CLCN3 FGFR4 PSMD1 BET1L EIF3I SLC12A7 CLDN14 GLS2 U2AF1 LRP2 RAC1 LIG1 CTRB2 SFTPD NDUFAB1 CEP57 STAU1 GUCY1A2 DDX24 AVP ADAM23 C1GALT1 NDUFB3 GNG13 NLGN1 TAB1 UTP4 SDCBP RALGDS BASP1 IDH3B BUB3 ADORA2B RHO PRPF31 PI4KA MAP3K14 ITGB2 TRPS1 CHRNA1 PDCD4 EPAS1 TRIM23 DGAT1 CLASP2 LDHC NLRC4 ACTN4 LST1 PPP4R2 CCL1 JAZF1 EGR4 CEACAM8 RGN PRKAR1B LPCAT1 NR4A1 CDK12 CKB NHEJ1 BCKDHA EPN1 SORBS1 MMP20 CHD4 DOCK4 SPRR2E KCNJ6 PCBP1 PLK4 NFKBIA CTSA WASF2 CHEK1 NRTN LAT LAX1 RCE1 CAP1 ALB MAPK13 HSD3B2 NT5C1A PRKAB1 NRBP1 H4C3 PSMD11 EIF4A2 ZFYVE16 CCR6 ST8SIA3 NDUFV1 POLA1 SGMS2 CCL23 AQP3 CREBBP GEMIN5 ARNT2 RPS19 SDC1 CCL13 UBE2I BLZF1 NOD1 PRODH2 NCK2 DTX1 NFAM1 CHRNB1 ARID5A MAOB PDPK1 SGCE ADCYAP1R1 EIF2AK1 RASSF1 UAP1 SDHD PEX1 PIK3R1 AFG3L2 CTNNB1 BOLL L1CAM OLR1 CDKN2A ERBIN SDC4 TACR1 MUC5AC COG2 PLK2 COX7B LATS2 EIF2B2 IQGAP1 CHRM1 AVPR2 KCNJ2 SPHK1 NF1 IRAK4 NCALD CALCA RPL9 PRKACA GABRR2 UBR3 KCNA1 CLN3 BET1 PFKL NUDT19 SOS1 GRM3 HEY2 PPP1CB NDC80 PDGFA ARHGAP5 GNS TNFRSF4 SHH CHRNB3 CCL20 PTPRR SERPINE1 XRCC5 NRAP DST PAK1 CFB KIR3DL2 TGFBR1 CARTPT CFTR BCL2L2 ITGB5 IFNA14 ATP6V0E1 PROS1 TSPO IFNE RANBP2 SRSF6 TPTE2 UGT2A1 CXCL14 NUP62 PLA2G4A BCAT2 GINS2 UGT2B15 EIF2AK2 MAX DHPS NUTF2 TPR CHN1 NTNG2 NODAL ATRIP SULT1C2 CCR1 GALNT4 CXCR4 DOLPP1 NOP58 ASB5 POLE IL5 CDK5R1 SOAT2 ATF6 SSTR3 VWF DUSP6 PSMF1 UBE2A MAP2K6 CAPZA2 CCDC88C COX7A2L DDX19B FOXO1 OR1A1 SNX5 CDC27 PRMT5 CACNB3 OPA1 TIMM44 HIPK2 SLA INSR PSME2 DIAPH1 FAAH CEBPG APOE FGF9 MAPKAP1 POLR3H BIRC3 MAPK4 AMFR UBE2V1 PHKG1 MAD2L1 UNC5C SUCLG1 LATS1 PRKCG COPB1 GNAI3 PRDX3 TAF5 KRT83 AVPR1B CKMT1B GNAZ FFAR2 SOD1 ECE2 DBNL F11R PLPP1 KCNE1 NR1H4 TGS1 LPL CYP8B1 MED30 CNBP NFKB2 IL10 KRT5 INS SLC30A3 CHST2 NUDT21 CDC42EP1 CALR ARID1B PLAGL1 BCL2L1 TNF PSMA8 PDGFRL CYBA CHST6 CFLAR PDIA2 CNOT12 TERF2 FMOD CUTA ROCK1 LAMC1 MXI1 SDHA FAU DMRT2 WWP1 BAK1 DGKZ CCNT1 JAK2 PSMB4 ANPEP ULK1 POLR2D TNNI3 GFI1B MLH1 CAMK2D AP1S1 SPINK5 ANXA2 RXRA COL4A2 PTPRC PDHA1 DMBT1 H3-3B PTPN11 SLC27A2 SORBS2 TBXT GUCY1A1 SMARCC2 RASA1 CPB2 MED9 CKMT2 GLRA1 MAP3K2 SOCS1 SELENOS SMAD2 PSMA6 RPL7 AR MARS2 MRPL42 HLA-DMB HNF1B H3C11 CDK5 IRF7 SLC7A7 PDE1A CDKN3 GABARAP MORF4L2 GHSR SNW1 KCNA2 PYDC1 OXA1L NT5M NUDT6 TNFSF13 MEF2C VCL KCNQ3 DNASE2 TPD52 GSTT1 FGD1 CCRL2 FSHR APPL2 COL25A1 IL12A TERF2IP FBXO3 CEP290 GYPA FLNB GBF1 RPS27A FGB RASGRF2 M6PR PTPN7 PSMB7 PSMD9 SLC25A3 CHRND NGEF UBB CACNA2D1 B3GALT4 ARL2BP CRB3 FOXO3 UGT1A1 PCBP2 DDX20 NDUFA2 ITGB1 CCKAR SLIT2 TREH BIRC5 CEBPA CCNH CCR8 KAT6B CSNK1A1 RAC3 TUBB3 PLCE1 ATP6V1B2 CETN1 PSMD2 DDAH2 NOD2 CDK11A PLA2G2E EDNRA FLT4 AOX1 RAB9A STRAP SF3A1 DAPK3 TRAT1 GBP7 IRF4 CDH4 SUPV3L1 ITGAL PIK3R2 NECTIN1 H4C16 PSMC4 GNB4 CUL1 NT5C3A KATNB1 TUBB1 CD68 SPR UBE2K NUP58 BMX PIGZ ATG4C CXCL1 IGF1 CCL3L3 TAB2 ERN2 PSMD8 MOB1B CCL22 PPARGC1A POLR2B SLC38A1 MAVS USP14 TRAF2 CDCA8 PTHLH MED17 AP1G2 OR10J5 CHRNA7 PLA2G2F ANAPC4 CPD CLCF1 PRKAR2B CLDN8 GFPT2 H3C7 TRB ITGA4 CUL5 SLC39A2 EPB41L1 FANCA MED26 IRS1 ADRA1D PSMD12 H4C14 CHST5 CCR9 YKT6 GAD1 LHX6 CREB1 PCYT1A PSME1 FOXO4 CXCR1 PSMC5 CD74 DNMT1 E2F4 GUCY1B1 FTL VAPB MAPKAPK3 BDH2 CYP4A11 THRA HOXC11 TAF12 SLC10A2 FZD3 ELL3 RERG BCL10 KIF2A UNC119 MYC MIB1 PSME4 DEFB118 MED16 PSMD7 GTF2A1 VHL DYRK2 ITPR3 SLC2A3 PPP3CB TNK1 CNTN1 COX15 SMURF2 COX11 C5AR1 EVL CD86 CYP39A1 POLR2L KDELR1 CIDEA NUP107 OSTC EIF4B RPS6KB1 CENPE ZNF675 GLI1 CDC42BPA KIF25 RP2 HNF4A EGFR LAMTOR5 TAS2R50 PRDX6 DOCK1 HTR3A AOAH KMT2A LIMD1 CSGALNACT1 AGTR1 CRTAM GTF2H1 NSDHL ITCH BCL3 FARP2 PTEN MLYCD NLRP2 UBR5 DGAT2 ITGB4 PSMB6 H3C3 UMPS ATP6V1C1 PLPP2 KCND3 CAMK2A GDF10 GZMA POLD2 CNTROB S1PR4 RGCC FOXN1 PRKAR1A CITED2 B3GALT6 IFI35 NUP155 CD40LG MDM2 GSPT2 USP5 RNASEH2A H4C13 SKP1 MPHOSPH9 TIMELESS KPNA2 CDKL5 PPP2CB HDAC9 OAS1 DFFA RPL24 GALNT7 G6PD H4C4 EPC1 KCNMB3 HSP90B1 RRM2B KCNJ12 HNRNPR ANAPC11 PARD3 H4C9 CPA2 SCAF11 CD81

Column: 41598_2018_25357_MOESM4_ESM.xlsx-Pathway_database-Unnamed_49
Caption: we queried the induced DE genes in the MSigDB database32. Nine of the top 1**5**  Supplementary table 5
Genes (712): PI4KB ITGB2 RPL26 RAB3GAP2 PSMF1 GLI2 GAB1 SLC7A8 VAC14 GNB5 CXCL10 APH1A ADORA3 MAPK6 MED17 KCNA3 ESPL1 ERRFI1 PIK3C2A ECM1 MAPK14 PGS1 KRT6A CHRNA4 C5 PPP2CB CXCR5 IRS1 NUFIP1 B3GALT5 POLR2C ATP6V1C1 UBA52 CDK11B ITLN1 CCR5 RXRB MIB2 ARHGEF4 PSMC5 S1PR4 IL12B CDH13 UPB1 PYCR1 BIRC6 EIF4B GNG2 BPTF UGT1A10 CRP CENPF MED31 EXOSC9 GLUD1 NOP58 MAP4K2 PROK2 COLQ BCL3 ARSL PSME4 CDX2 SPON2 BMP6 NUP133 MYH9 HTRA2 BAG1 FANCC PPP2R1A ATXN1 YKT6 PSME2 HSPA2 CLDN9 STS EIF4E CCL24 GDF11 AVPR2 CRABP2 HMOX1 REEP1 HLA-DOA HIP1 ADAM29 CHRNA2 COX15 KRIT1 TAB2 PSMD3 RP1 CIDEA SERPINE1 CCL14 NUP188 FOXO3 CCL11 SLC26A4 NCBP1 PDGFB CHRNB4 SLA2 DCX ICAM1 H4C11 H4C15 SPINK5 CHERP REXO2 KYAT1 CDC42BPA SLC30A5 MAD2L2 PCGF5 KCNA10 PRKAB2 INS SF3B3 SOS2 ENPP7 CCL5 CD52 OAS2 NUP107 EGFR S100B ITGB6 CALCRL FXYD1 SERTAD2 GNAI3 FGFR1 JAK3 H4C5 CYFIP1 CETP ARHGDIA AP2S1 GABBR2 AP1S1 MAPK10 PLA2G10 DNAJC1 PSMC6 CHRNB3 MEF2A E4F1 CSNK2A1 DNAJC19 PHLPP1 NEXN CARD9 RELA CHRM2 NOD2 DGKE ZWINT EIF2AK1 GLRA1 DAXX MSMO1 THRB IFI6 ARID1A RPLP0 OR1A2 NLRP12 NAB2 CD24 NFKBIA RERE KDELR2 EPB41L2 UBE2L3 CLOCK ATRX OPTN TIMM8B PEDS1-UBE2V1 EDNRB GAA GINS4 GSK3B SLC25A1 MMP9 RPS27A RANBP1 HTR3B TERF2IP MAP2K7 GZMB SGCG MAT1A PIK3R3 PARD6A FBLN1 PSMD8 PSMA7 GLMN LTA4H CFTR ARID4A CCNK SMS TYMP TRAF6 AURKAIP1 RPL24 CD59 TCEA1 RPS6KB2 RPRM ADGRE3 PCBP2 BAIAP3 PRMT7 XRN1 TLR8 DMPK KCNJ15 PSMB5 CLN5 BNC1 HNF4A WWP2 MDM2 CCNT2 MAP2K3 ATP6V1B2 NKTR GMDS NEBL DUSP10 BBS4 PSMB8 HEYL HEXIM1 PSME1 LAX1 MUC5B CROCC DEFB127 AFTPH RPL7A GSTT2 ANAPC5 CASR PIK3CA NT5E SGMS1 ITPR1 PSMD12 UNC5C GP1BA MAGT1 WWP1 H4C4 UBE2B ANAPC2 ARID5B EIF2AK3 UGT2A3 UHRF2 COPB2 ADORA1 TNF TBX2 CCR2 PPM1A RGS16 RPA2 GUCY1B1 KIF2C DDO PLA2G4B MPHOSPH10 TPR APAF1 EDN1 IFNG DFFB CIAO1 MED23 RUVBL2 PLD1 PCYT1B CAV1 CPLX1 DYRK1B CYP4B1 NNT FBLN5 RPP30 AQP4 KRT85 PMAIP1 GBE1 CCR9 KCNJ14 NDUFA11 POLA2 VEGFA FGG MLST8 PPARGC1A CTNNA1 TBP SLC46A1 GALNT5 CALR UBE2K CLCN4 EIF2B5 MAL CLN6 MEF2D SLC40A1 SLC12A1 PEX16 USP53 CTSA H3C4 ANAPC10 IMPA2 TAF8 CLP1 TPPP MMS19 NCOA1 CALM3 LTB PEX12 NHP2 ZFYVE9 TNFSF13B ARRB1 SMARCD3 UTP3 ERP44 DMXL2 PLCG1 EIF3J CAP2 RAD51 SRPK1 SDHB RAB11B CD27 MBTPS1 PHGDH COX7B GDF9 C1GALT1C1 GGA3 MMP25 SULT1C4 PTPRC SLN FBXO4 RPS14 BET1L CLK1 KCNK1 ATP7A CYP3A4 HNRNPAB MRPL51 PTPN12 KCNJ3 CXCL12 FZD4 MDH1 CCKBR NUP98 PCK1 OTUD7B ERF CDK5R2 PPM1L SPG7 RPL17 SUCLG2 LNPEP LATS1 KDR PDGFA IFNA16 RAMP2 SPRR3 CACNB4 IRAG1 CDK5R1 POLR2E SRSF7 CCR7 B3GAT2 CCL21 CACNB1 NEK2 PHKG2 OSGIN1 SPRR2F MCM10 CLCN3 H3C12 KCNK17 NDUFB4 RPL21 CDC123 PTPRD DR1 GUCY1A1 DHX38 KCNE1 CPE PDHA2 HNRNPU SNX17 NR1I2 SSTR4 TAS2R60 PIK3R2 PSMD13 AGTR2 CAMK2G JAG2 UST PPP3CC COG3 MDM4 U2AF2 KRAS PIK3CG MX1 PARD3 ITIH1 MGAT1 TRAT1 TGFBR2 LAMC2 MED27 AMACR EZR HNRNPC ELP2 CHST15 BAK1 ATG4D RAF1 NGF DLG1 CRIPTO PAPOLG BLK CLEC4M FCGR1A PSMD9 VIM BCOR AP1G1 LRPAP1 CHST7 FBLIM1 UGT2B17 SMAD3 NDUFA6 XCR1 CXCL1 ULK2 BCKDHA UGDH BIRC5 DDX21 PSMD11 TIMM50 KAT8 CYBB ACVR2A RAC2 BCR FASLG MMP8 KCNMB4 UBR5 KLRC1 PPP2CA OR10K1 NPTN ERCC2 CXCL8 NXT1 NOG TINF2 CLDN8 CXCR2 KCNQ5 CEP57 CSNK1D KRT7 F13A1 SLC38A2 CTSB CD22 RABGAP1 DNPH1 LATS2 TRIP6 KIF2B BCL6 LIMK1 RCHY1 CCNT1 CETN1 GRM4 PCSK9 CTSG F2RL3 TPD52L1 DNMT1 VAV1 H2AC4 PAOX ME1 EVL MAP4K1 SURF1 CDC27 CD7 CSGALNACT2 APEX1 SPCS1 FGF10 OBSCN ZW10 GTF2H2 CXCL9 OPHN1 CNTN2 PSMB1 IDH3G NT5C1B LAT2 JUN CREBBP ADRA2A COX7B2 CHN2 CHST6 PRKAR2B CDK1 ECE2 PFKM APOA1 TRIM27 UPF1 GNG7 PRKAR2A MADD DGAT2 NCK1 GEMIN6 DDX20 GALNT8 GAD2 PHB1 CHRNE MAPK1 SNX9 POLD3 TAF13 DDX47 FST IL12A SYK IQGAP2 CD4 ISL1 PSMD2 BMP2 FLG CDK16 ASB6 GLB1 H3C8 GUCY2D ST8SIA5 STUB1 PRKCA CHEK1 FOSB POLE2 COX18 B4GALNT1 TTN SORBS3 NCR1 NECTIN2 PRKAR1B NPM1 PIK3CB MAP2K2 CDC42BPB ATP8A2 HNRNPD CXCL2 POLR3K CKS1B MAP3K20 DIAPH1 CDC42EP2 PRNP BCL2L10 GNAS MAP3K4 SDC2 FSCN1 KCNH2 ITGB5 BRD8 GAK NLRC3 NUP42 PTK2B TACR2 TUBB2A PSMD10 PPARGC1B DPAGT1 KEAP1 SPTLC1 FFAR3 DIO1 CFD FOXO4 PLA2G2F PTPRS GTF2A1L TACR1 NBN PAWR EGF ITGA5 H3Y1 DERL1 COL4A3 TSC1 BAX TUBB4A EEF1E1 FOXO1 WNT5B TIPIN FGD1 CCR10 KDM5B NFKBIE AIFM1 CPT1A SF3A2 CKM RB1 WAS TBX1 LAMA2 SF1 BCKDHB SMPD1 PIN1 PPP1CC CDKN2B GSPT1 SLC13A1 FADS1 GNRHR GH1 FMOD CPZ CENPE P3H3 CAMKK2 H2AC18 KCNE2 GCNT4 LRPPRC NPC2 PLA2G3 HOXC13 PDE1B CCL23 ELANE CHUK PRKX LYN NRAS PLPP3 ITGB3 H4C1 CCL4 HLA-DRA CFLAR CCL13 ATF7IP PSMB7 SPHK1 CRNKL1 PTPN9 CKMT2 MAPRE1 CIAPIN1 SMARCD1

Column: 41598_2018_25357_MOESM4_ESM.xlsx-Pathway_database-Unnamed_50
Caption: we queried the induced DE genes in the MSigDB database32. Nine of the top 1**5**  Supplementary table 5
Genes (691): BNIP1 CPLX2 SF3A1 BAIAP3 RPL8 FCN1 MYC CD52 SSTR5 CCL24 MAPK8 IFIT1 RSF1 ARNT2 MDK MLST8 EDF1 MRPL52 CBX5 ME1 ELANE LATS1 PLA2G3 KCNH3 CD81 H2AC6 GBF1 PLA2G4A SNX9 ADRA2B CLGN IL4 BNIP3 NMBR HLA-DRB1 UBE2C APBA1 SLC12A2 BFSP2 OCRL BIRC5 THY1 NCOR1 GUSB BEST1 ERAP1 SRPK2 NEFL IMMT GDF11 CCL2 CNBP DICER1 ADORA2A NFKBIL1 GUCY2F FLNA CACNB2 PARD6B SDC3 FBLN2 TP53 GLCE HDLBP PRMT8 POLE3 PIK3R1 BCKDHB OSBP FSCN2 MAD2L1 FRS2 MAP3K1 PSMB6 GP1BA PITX2 PARP1 MAP2K7 DDX21 CITED1 BCL6 PLCG2 ASPH SLC13A2 CPA2 EXTL3 RUNX1 ARHGDIB LCP2 TNFRSF1A TXNDC5 PSMA8 OAS3 IRAG1 COP1 CHST7 PARD6A SLC7A9 DNMT3A ATP7B EIF4G2 POLR1G USP6 KCNE2 CCDC88A MRTFB UBE2L3 TRPS1 H3-3A CAMK2A FBXO44 RPA4 CYTH2 PTPRC PGD PSMC6 CXCL5 EPGN H3C6 TNK2 DERL1 TIAL1 VCX3A GNG8 OIP5 PSMB9 SLC25A11 PDLIM5 DRAP1 SULT1E1 ITGA6 BAIAP2 CLDN17 MAPK7 VDR RPL26L1 TNF PPARGC1B NEK6 MUC6 COPE GRM7 PYCARD STEAP2 RPP38 INPP1 H4C12 P4HB CKS2 F10 APLNR COG7 FOXP3 SRSF9 MGAM CDC25B BCKDK SMC3 PLEKHG5 PRKACA CADM1 HIF1A DLG3 PPP2R1A NCAPH PCK2 NUP205 CDC42BPB OR10K2 SPRR2G GLUD2 PLA2G4E WTAP CASC3 PSMD4 CDK5RAP2 PDGFB AIF1L CCL15 CYP3A43 PSMD14 CDK5RAP1 PKDREJ FERMT2 ITGB4 KIF13B FAS DERL2 MBD4 CD38 PEX16 PRKACB NOS1AP ACVR2B TYR KIR2DL1 ASB7 CHRNA3 SESN1 PLA2G12A AQP5 PRKCB RDH10 AGGF1 THRAP3 TAS2R7 UHMK1 KCNJ4 CHRM1 ERCC3 FLG EIF2AK4 NT5C2 CIAPIN1 PYCR2 BOC SDCCAG8 CCR8 PIN1 DHPS SMPD2 PRKAR2B EIF4A2 CCR4 COL4A4 PECAM1 ADRA1A CXCL11 ELOC PHOSPHO1 ROPN1B CDK17 PIK3R5 ARIH1 FGR FANCG PICK1 PCM1 POLR2A ZAP70 MAT2B WWP1 MYH9 ZCRB1 PSMD3 B3GNT5 LIMK2 NLRP2 DIO2 SLC38A3 NCOA2 PSME1 NR5A1 OXSM DAPK1 CRTC1 SPINK5 CSNK1E KCNK6 PSMB8 ATP5IF1 KCNA2 CLCNKA UGT2B28 PDPK1 COX7B2 SLC8A1 KIF2C PSMD11 CHST15 SFPQ FBXO43 DEPDC1B UGT1A3 PSMD9 IFNLR1 MAPK11 SDHC LMNA EPB41L3 DPM1 BRCA1 ANG PPP2R1B MAP2K6 ITPR2 GALNT6 CSNK2A2 MPP2 GNAO1 SLC22A2 CEP43 NRAP IFI6 CCR6 FOXO3 H4C5 SF3A3 FPR2 IRS2 CCL14 RPS3A MX2 RPS2 BMP6 MED18 DUSP14 DOCK1 KCNF1 GABRB2 LCN1 MAN1A2 RAB13 ARHGEF6 ULK3 NCR2 PSMF1 GH2 HGFAC MTOR ORC1 ITPR1 PTK6 PRPF6 DST CCKAR WRN NDUFB5 H2BC26 FAP AGO1 RANGAP1 MAP3K14 PTPRE CFH GMNN CDC42BPG PDHB AVEN PTPRT TYMP ATP7A CIDEA ZDHHC17 H3C10 CLDN16 MYBBP1A PECR PDE4B RIDA LYN ATXN3 RHOA FOXO4 NDUFA12 OR1B1 CARD10 KLF10 KLRD1 SRP9 TTN BCL2L11 XYLT1 OTX2 GJA1 FGD2 CCP110 DGKZ TGFBI FOXD3 H2AC19 HOXD10 NEXN ESR2 GLRA2 GOSR1 CEP250 TIMM8A PIK3CB SREBF1 ATRX CHFR NRCAM RELA SRM BARD1 CDK2 CDK19 PTPRB KHDRBS3 CDC42EP4 CCR1 CKMT1A ANAPC11 ECT2 UGCG MAP3K5 BLMH CD70 MAP2K5 CEP57 GRIK1 PRSS2 TRAT1 COG2 DDX54 COX17 AP3B1 NGFR ITGB6 CREBBP CDC45 GNG10 UGT2B10 L2HGDH HOMER3 CKLF TRAF6 COPA CPT1B KNTC1 COX7C PTPN14 PKN1 KLKB1 VAV3 LTB4R2 EGFR TUBB4B GLIS1 POMC SGMS2 CD274 ATG7 CARD11 FBN1 CXCR6 ATP8B1 F2 BLZF1 FZD5 TCF7 PELI1 DMC1 IVL DLG1 CHRNB4 CHST3 KATNB1 FNTA AIFM3 PDE2A ARAP1 LOX WNT6 KCNK3 PCNA PSMD1 WDR77 MAPK1 ANAPC4 H4C6 DET1 SLC34A1 CNTN4 RXRG RAMP3 MAPK3 MAP1S GCLC HEXIM2 NCK2 PSME2 GCGR NECAB3 CTRC HNRNPD BCLAF1 RALGDS ITGA4 GSTZ1 LAX1 CDKN2C KCNJ15 AZU1 CCR2 PIK3CA DAG1 PSMD12 GBE1 XAB2 CCL17 MIER1 NDUFA9 INSRR TFDP1 NFKBIB PRKAR2A GAD1 SEC61A1 FGFR2 IFNA17 CENPF GALR2 GHR SUPT4H1 TUBB2B PPT1 PCF11 LBP ELP3 CKS1B PPP1R12A RAC1 MCM2 CD55 MED4 H4C1 GUCY2C KRT6B FURIN HSPA1B GUCY1B1 CACNG1 CHRNA5 CCL22 MMP9 EIF2B1 EDN2 ADAM30 NCBP2 NOTCH2 HNRNPUL1 PARN POLD4 PLPP2 GNG3 ERCC5 CTNNB1 PRKAG1 GRB2 TFPI PSTPIP1 KRT9 NUP37 RGS2 FXYD3 PIGA MAP2K4 CEBPG RPL26 MLF1 H4C2 KCNJ2 PRKD1 MED6 TIMM9 AMN FADS2 CLK2 SMAD3 CAV1 HNRNPAB APOA4 SERTAD3 RAF1 CX3CL1 PSMB10 PSMD13 BBC3 DDX23 TARBP2 PRF1 GLG1 ARID1B TBX3 BMP4 PKLR KDM4A DHDH TAF4 PTPRR SPTLC2 RPS27A KRAS BRF1 DNMT1 CCL5 ME2 SLC5A6 UHRF2 CNDP2 EIF4E2 ARTN DBNL MAG UPP1 PSME4 CHD4 LAMC3 SART1 SPTA1 CDKL5 PPP5C FGF16 TACR3 ATP6V1C1 NUP133 AP1M2 KDELR3 IFNGR1 E2F1 POLR2F YWHAH SEMA3B CNTNAP1 CTAG2 CHRND POLE TIE1 SATB1 KCNS1 MGAT2 LATS2 OGDH AP2S1 MCAT CYP4F11 RTP1 CCL25 KCNA4 CCL13 CHST8 RPAIN CAMK4 KCNN1 PSPN SORT1 GTF2F1 MARS2 DYRK2 LAT MEF2C C5AR1 PCYT2 MED7 KLHL13 THOP1 HLA-DOB MNAT1 CHRM3 DNALI1 UBE2L6 SELENOI GGN PDGFC TAB3 RNF19A TXNL1 PPP2CB PHF21A ZNF675 EFEMP1 BACE2 GYPC NECTIN3 CALR ECHS1 POLR2D KCNIP2 FFAR1 GEMIN7 RPLP1 DFFB CTSC CCNT1 SYVN1 PHB2 ITGB7 ZER1 BIRC6 HTR2B VCAN SLC30A7 CDK1 CXCR4 PIK3R3 CREB5 NUDT4 GPR3 CLOCK
